Paper: PMC11321383 (part 1 of 3)
Source: Rummagene, which extracts columns of genes from supplementary tables. Genes are given as human symbols even where the study used another organism, and not in the table's order.

Column: mmc1.docx-1-Unnamed_1
Genes (22): COX7A1 NDUFS2 UQCRC1 COX8A SDHB NDUFS4 COX7A2L UQCRH NDUFB11 COX4I1 ENOX1 ATP5F1B SDHC CYC1 UQCRFS1 NDUFB10 ATP5MC3 COX5B NDUFA1 ATP5F1A NDUFS8 ATP5MC2

Column: mmc2.xlsx-Sheet_1_24-h_exposure_to_A0-Unnamed_0
Genes (1781): CLEC3B CA12 IFFO2 TRPC4AP TP53I11 GFUS TGIF2 AQP1 PHYH SDHC CFAP69 ZNF483 MKRN2 LYRM2 RASSF3 DHX29 FADS2 ADH1C TUFT1 RPS7 MAGED1 PDGFRB ANXA5 SOX4 EGF MXRA5 KHDC4 VAMP5 CFAP96 MYOCD STEAP2 LIMS2 RDH10 NFYA IDH3G NRXN3 CCR7 ESYT1 PCDHGC5 ZNF708 ATP5F1A FBXO46 ESCO1 ZFAND5 DCLK2 SNTA1 NOTCH2 BTF3 GPRC5A IFI27 MRPL28 ARL2 OSBPL2 BAG6 PTOV1 PDLIM1 SPON2 APCDD1L CHST11 TAS2R3 SRA1 SMIM29 GALNT6 UQCRC1 S100A4 MBD4 RASGRP2 CYP4V2 SYNPO2 CASZ1 CEP350 DMPK DDHD1 MYH11 CDK7 NMNAT2 SLC38A5 IFI27L2 YIF1B PANX2 DHCR24 SNAPC3 PPP1R14B SNX29 CYSRT1 FHL1 DPF3 C8orf34 ENPEP TSPAN2 CDC42EP1 FUOM PRICKLE2 MSRB3 NCKAP5 NSMF RBM26 PTGES2 CEMIP NR4A3 GOLM2 SIDT2 COLEC12 BCAM PLAU DDI2 MGP WNT2B PMM2 SYNGR3 EIF4EBP1 XRCC6 LRRC8E CRYAB RAD23B GABPB2 ZNF514 PDLIM2 ANGPTL2 R3HCC1L LDB3 LUZP2 CAPNS1 C1QTNF1 SLC44A1 ZNF430 MSRB1 LDLR EEF1A1 EIF4G3 DAB2IP PJA1 TUBB2B PDLIM3 MAB21L1 RAB33A RER1 ATM FST FILIP1L SLC33A1 ZNF30 PTPRH RPL23A KRT18 ATP1A1 DIPK1A WDR1 SEC61G LPCAT2 RILPL2 EIF4B PANK1 TEAD3 EHD2 PSME1 PRPSAP1 SNRPA STX10 KANSL1L FBXW10B SNX9 IL1R1 SCAMP2 HIVEP2 COPS6 PRDX2 ATF5 ITGA6 CIBAR1 DRC9 XPNPEP3 NIPAL4 EIF3F FLT1 DGUOK AP3M2 KCNK15 RRAD DIRAS1 TRAF4 JAK2 PDLIM7 PEAR1 HOOK3 ECHDC3 UBL7 AHCYL2 ZNF540 ASL PTHLH ITPRID2 GDF11 BMERB1 KIAA0586 FAM161A CDK18 ERAP2 NBPF20 ADAMTS5 SOBP CYP46A1 GJA5 PODXL NBPF10 DCTD CHCHD10 RGS5 EEF2 PTPN14 TRPV1 FAM78A TPM2 ARHGAP17 PTP4A3 BAIAP2L1 LRP2 STOX2 ZFP14 CHMP6 ANGPT1 SFI1 EXTL2 EXTL1 RNF122 CCN2 KRT14 S100A5 RAB11FIP1 CLK4 THSD7B SRGAP1 NTM PDLIM5 MAP3K7CL ARNT2 FBXO32 MAGED4 AARS1 UBE2E2 CNBP SLC1A4 TOMM22 RPL18A KMT2A SEMA3F PRDM11 CAPSL NAP1L5 SLC35H1 MAGED2 TRAF7 DLX2 INMT PSMA7 BLMH THNSL1 AHCY LOC124904411 CDC50B SCO2 SHC4 MICOS13 MYADM INTS6 MBP C3orf62 ANKRD6 PSMF1 ZSCAN23 ESM1 ZNF704 FOXK1 TICAM1 FLOT1 CDK5RAP2 ZDHHC7 CXCL1 RGS4 ZNF510 SLC20A1 VARS1 ATP5F1B PLCD3 KLHL2 ATP2A2 EIF3D TXLNA GABARAP FAM227A PTPRQ PCSK4 JPH2 CDS2 RNF144B ADGRD1 KLHDC7B SETD4 DNASE1 LATS2 ARPC5 GNG11 EDF1 ACTG1 TGFB1I1 CASP8AP2 SPSB1 PAFAH2 NELFE TNS1 TENM2 GARS1 ARHGEF35 BDP1 FRAS1 RBM3 RPL8 PCBP4 RELL2 ADCY6 RASGRP1 IPO5 KANTR BRD2 CCDC107 SHISA2 CNST TNFRSF21 SELPLG ZNF91 CDK16 ZBTB22 TRIB1 ARHGAP44 HAPLN3 HACD1 EHBP1L1 CEP120 TPM1 OXR1 FTL PJVK POGLUT2 LYRM7 MYLK TGFB2 ZNF429 HNRNPL ACOT1 LTAP1 EMD FBLIM1 CDKN1C SPOCD1 PRR16 TIGAR TRIM67 TOGARAM1 SLC29A2 ZSCAN16 GPATCH2L AKR1C1 EFHD1 SLC1A2 SEC13 SERPINI1 CEP83 SPAG9 POLDIP2 PPP2R1A SH2B3 GRIK1 WBP2 COLQ SARM1 ENAH BICD1 HIKESHI SETDB2 ABCC2 ZNF441 DCAF11 DBNDD2 SORBS3 HRCT1 CARS2 ADAMTSL4 TRIM38 HSPA5 COA3 CMTM8 RLIG1 NXF1 GNRH1 ENPP4 RASGRP3 CIMAP1B RPS5 BPTF ZNF559 SND1 NT5DC3 KRABD5 KRT81 AMZ1 PDCL3 PRELID2 EED FNDC1 TMEM97 PAXBP1 ADPRHL1 TMEM192 FAM53C CLK1 ACOT2 TBC1D22B THBS1 SLC7A1 RIMS4 FLNA ANPEP STAT5B EPS8L1 NOPCHAP1 BOD1L1 MUS81 KCTD12 CYP1B1 ZNF81 RNF208 NEDD9 INTS2 LMLN SLC39A14 TYW5 ZNF154 ZHX2 TMTC2 RSPH3 SCCPDH BHMT2 RPLP2 CHD8 ARHGAP28 TBX19 CSPG4 MECR RPL3 ZNF100 NOCT PSD3 KLHDC3 LONP2 SLC7A6 ANKS6 RPS21 CENPE ZNF518A PACS1 ERBB3 ANKRD36C MYB SSH3 TTLL4 DST CCN5 DLST DES RRAS COMTD1 BOK CLMP SERAC1 ATP5MC2 MARCKS PDAP1 TNC PRNP SLC16A6 SF3A2 PLPPR2 CTSL ZNF585A TRAPPC1 CAP1 ZNF221 SHKBP1 PHAX RPL37A SKIC8 C1QBP CDC14A SCAMP4 RAB42 KL ABCG2 MAP4K4 ZBTB40 PSD2 TRMO AMFR IRF2BP2 ZNF426 DAAM2 STAP2 SREBF1 MED8 STRIP2 ANGPTL4 COPA GPATCH11 NHSL3 SSH1 RASA1 ZNF713 NREP PRMT1 PRSS23 ARF3 PSMB1 PDHB DDX55 AP2M1 PRKCA WDR31 RARA ACSL5 B4GALT1 CHCHD6 CSRP1 TRAP1 CHURC1 LRRC20 TSPAN18 FBXL16 HERC6 CCDC81 HELB UGDH ARSI SLK ZNF780B STXBP4 PPM1K ZMIZ1 RSPO1 PSG2 CPLANE1 SIAH2 TUBB6 RSKR HMGA2 CRABP2 NF2 LRIG3 SLC37A2 CRY1 ZNF846 CWF19L2 IQCE FASTKD1 CPT1A COX4I1 KCTD10 SERPINE2 S100A16 CNTRL DZIP1 SLC25A13 MOCS3 INSYN2B GGT5 LRRC42 CDKN2B PCDHB13 PTGIS EPPK1 EEF1B2 GBP2 LRP8 PLEKHH3 NAPA NDUFS8 FBLN1 FNIP2 NLRP1 DNMBP ZNF493 FAM117B PAPPA2 LSM1 C17orf75 MYL9 SLC8A1 PARD6A NDUFAF3 ABCC3 TGM1 BCKDK TBC1D8 BSG ACTR2 DGAT1 NFKBIZ ADAMTS7 FBXO48 DNAJC24 PRICKLE1 EIF2AK2 USF1 CRIM1 SHISAL1 GFRA1 RAF1 RCBTB1 NFKBID HDAC5 ENTPD4 B4GALT6 GIN1 TMEM154 RPGRIP1L HSPB1 FOSL2 KRABD2 NDUFC1 C5orf46 DAD1 RFFL NBPF14 OSR2 TAS2R1 TMEM223 CDK5RAP3 ACTA2 MBOAT1 KDELR1 PHF20 INHBA TSPO NFS1 IRF6 IL32 RRAGA GAS1 ZNF589 CEP126 PCYOX1L KRT86 SSR2 CYC1 CYFIP1 ADAMTS1 ANKRD13A STC1 PTGER1 OSGIN1 GPR137B PARP12 JMJD6 SLC35G2 NRP2 PPP1R15B PGBD4 FOXO1 PTPA DSE GPRIN2 EPHA5 BCL9L ZNF793 MYL12A CDC42EP4 ZNF587 SLC35A3 KCTD20 MFSD8 ANK1 CYGB GPR137C PEMT VCL CDC42BPG VPS28 LRRC57 PRPS1 OBSL1 ZNF141 GYPC DEDD AEBP1 BCL2L13 ATP6V1B2 CDC42BPA COX8A STAT3 BUD23 RNF216 NEK7 STN1 ZBTB42 CNN2 KRT17 RASSF7 MSANTD2 PRKD1 NME4 ZNF568 MMS22L SMG1 GATAD1 XBP1 C19orf18 AFDN C12orf75 RPS16 EDARADD B3GALNT1 LRRC59 DCBLD1 HADHA TMSB4X GCNT4 MOCS1 NUAK1 KCND3 CLCNKB ETV5 PSMB5 PPFIBP2 ZNF721 GNG5 SLC25A4 SCD DDX1 TPD52L1 VSIR UGGT2 ANKRD29 GXYLT1 S100A6 ATP8A2 ARID5A JUN ACTG2 NQO1 GSTA1 CNN3 STC2 BRD4 SAMM50 ACTN1 LACC1 CARS1 DAP MMP2 SEH1L UBXN6 SLC44A2 CPXM2 ROR2 IMPDH2 ZNF234 CACNB3 ARSL KIAA1755 ATP6V0D1 B4GALNT1 CLTB IDH3B ZBTB18 QRICH2 TMEM131 EFCAB11 RNF5 ASXL1 ZBED8 CROT PSG1 OR2AG2 NDUFB11 SEC31B TTLL3 PGAM1 IMPDH1 ZNF718 ANXA2 NAV2 MOK AAR2 RFNG BBS5 PCCB AFAP1L2 SNX17 BCOR CREG1 EFNA1 MTCH1 LBH FSTL3 TMEM205 MCAM SIK1 PPIA DMAC2 STING1 ZNF763 PTGES3L HIPK2 UXT PHLDA1 GPS1 PODN CD9 RGL1 BMP2 DHRS3 MTHFD1L GMPPA TRMT1L GBP4 TAF1A LRRC58 TCF7L1 SHQ1 SLC23A2 FBXO7 ROCK1 ALDH3A2 ATP5MC3 TMEM183A PPP1R14A XYLB MPPE1 ATP2B4 GLUL VAV3 TCIRG1 DMXL2 RGS7BP PCDH1 CPNE1 ARFIP2 PCGF2 LSG1 NIPBL TINAGL1 CXCL8 SLC7A11 PHIP GLCE HSD17B7 SHANK2 DPYSL3 GNAS NR1D1 ZNF730 GOLGA4 ENO1 GIPC3 NDUFB10 ARID5B RIMS3 STRADA HECW2 FADS3 PEPD MYH9 FOSL1 TIMM17B TENM4 PALLD TES ZSCAN20 ZNF461 ITGB1BP2 KRT7 POLR3H DRP2 ZNF383 EIF4H CTDSP2 PTPRB TCP11L2 BSN GCAT JUND CCR10 PLEKHG4B EIF3I RPL27A TBC1D25 EMC6 SYCP2 GIPC1 TP53 CBR3 DDB1 PCF11 PIEZO2 ENTPD1 COPG1 COPZ1 MAGEH1 RHOA FAM167B MLH3 BLOC1S3 PDE5A PYCR1 CEP19 EGLN3 ZC3H8 GARIN1A MSRA PANX1 FLVCR1 TPR YBX3 ARHGEF17 SLC35F5 TXNL4A FLNC STX5 CASKIN2 TNFAIP1 RPL18 YIPF2 PYGM ECM1 LDHD GRIN2D EPGN TTC21B ZNF611 CAB39 SHROOM3 RUNX2 PIM1 RUNX3 PPP4C ZFPL1 ECSIT ZNF566 PCDHB15 SLC28A3 PIP5K1A NPW TIPARP KIAA1549L DLX1 ACSS1 SOD1 ADAM19 TAPBP POU2F2 ZNF615 MARCHF5 SLC25A45 ANKRD33B SVIL LTO1 GOLIM4 MARCHF9 SNRPD2 CFAP44 WFS1 LASP1 RASL12 CYP1A1 KBTBD4 CTXN1 CAPRIN2 FGFR2 RPS3 ZNF808 ANXA3 UCP2 MTF2 NXPH3 IGFBP6 WDR13 GCC2 TAS2R5 SYNGR2 ZBTB25 HSPH1 CUX1 VGLL3 TACO1 CLDN15 VEPH1 ALDH18A1 ZNF621 ETHE1 ATN1 BCL3 CCDC82 MMD WDR74 VASP DAG1 SPICE1 IFITM2 EDEM3 ARHGEF2 KCTD15 ARMC6 ZNF578 ZNF852 GPR176 HIP1 C1orf226 CFL1 BLVRA LRRCC1 FAHD2A MTMR14 TLR6 MRPL11 CNN1 GPR162 MAP2K1 NFAT5 NUAK2 TRIP6 SELENOM ADGRE2 TFAP2B PCIF1 CSGALNACT2 TMEM47 CRYGS ZFP37 HOGA1 L3MBTL4 ERCC6 TP53INP2 TPGS2 ZNF397 SNX12 MIF CCDC8 ZYX TCEANC2 IFI44 HRH1 FIBP TNRC6C PPP1R13L SLC35B1 DPY19L2 RPL5 RPL24 SH3RF2 COPE KRT9 DNAH1 TMEM132B PABPC1L MACF1 APOL2 SUMO3 EXT1 KCNMB3 RNF24 LIAS SPRY2 ARRDC4 MGARP RPS14 SNX11 OTUB1 DHFR2 QARS1 UBXN1 RCBTB2 CD7 ALDH9A1 TMEM217 BLOC1S5 SDCCAG8 VANGL2 ADGRG1 EIF5AL1 KIAA0040 SATB2 HAX1 PSG11 SANBR GRIN2A TBCCD1 GBP1 EBF4 UPF2 TBX3 UQCRFS1 MSN ARID4B GOLPH3 IFT54 TMEM9 NGF JADE1 KRTAP1-5 TRRAP RNF185 VPS72 PYROXD2 PLA2G4A LMCD1 USP49 CTIF PPP1R12B GJD3 PPARGC1B VTN RAB3D ARMH4 SAMD4A CADM1 IP6K1 WDR18 LGALSL MRPS17 TGFBR2 SREK1 ZNF69 DUSP8 EFEMP2 GCLM PHF13 CEP290 TARBP1 RHOBTB3 LRRC41 CD151 EIF3G B4GALT2 KRT80 TFDP2 XPNPEP1 OPLAH PAPLN DPYSL4 LRP5 RESF1 ACIN1 WDFY2 PCYOX1 TRIM52 ANKRD26 SLC25A5 JHY SLC25A37 SORT1 KIF21A ZFC3H1 ITGA5 ERMP1 TOMM20 NPTX1 RTN2 PSMB6 DRAXIN ACTB PGM5 EREG NOS1AP SEMA6B PPP1R3D ASH1L MAP3K8 ZNF431 LAYN CACNA1G CAVIN1 ADAT1 TSPYL2 ZNF440 CCND1 ALKBH7 STIM2 SEC61B TPM4 RPS6KA5 CDADC1 TNIP1 DAZAP1 PSMA5 DBT ZNF414 ANKAR ZNF75A XRCC2 SLF2 ARRDC3 TPST1 RTL5 SPRY4 ANXA6 ZNF675 PAG1 PRDM15 RNF121 DRC4 SENP3 KIAA1549 TSEN2 PDLIM4 MSC CORO1C UQCRH ZNF75D KCNS2 ACVR1 GMCL1 PTPN13 TYMP ZNF43 ELN HSF1 ARHGEF28 SPTLC3 PIK3R3 PSMA6 CKB MROH9 FMO1 ZNF135 CEP170 UACA ERCC2 AKAP9 SRC CCT6B VCPKMT RBM12B SLCO4A1 ICA1L GHITM VPS37C CYP26B1 TCIM CALCRL DPY19L4 AFAP1L1 UXS1 CREB3L1 CCNDBP1 ABAT SLC22A4 POLG2 TMEM170A DEPP1 SLC18B1 TENT5B DACT1 ASPH C9orf72 AGO3 ERN1 GAB2 C6orf163 ZNF382 CXCL6 SLC16A9 TEAD2 AMOTL2 SLC24A3 FAM43A SYNJ1 MAML3 TGOLN2 TMEM242 IRAG1 ALDH1B1 SNTB2 SPINT2 RACK1 TRIB2 ZNF506 WDR91 POU5F2 HUNK PEX10 RGS7 CDK2AP1 SLC25A1 NPIPB11 CC2D2A EPHA4 PCDHB14 SH3KBP1 PARK7 CSRNP1 AKT2 NSD1 STEAP1 INPP5J C5AR1 CSRP2 SLC25A30 ZNF83 ZNF138 NKTR SDC2 LAMA3 ASS1 DFFA TOP1 YIF1A PAPSS2 ABHD18 SMAD9 LRIG2 SLC25A29 ULBP2 SYNJ2 MAFF CCDC69 SERGEF MAMLD1 ANXA11 NDUFS2 GVQW3 LINS1 ANKRD36 LONRF2 C6orf132 TUBA1A NECAP2 IGF2 VCAM1 URB1 ZNF211 PCBD2 ZNF841 RAB32 GOLGA8B HDGF PIK3CD CISD1 LCMT1 VDAC2 NPTN PKP2 TAS2R4 KLHL27 RPH3AL EEF1AKMT4 DOP1B MAMDC2 COX5B ALDH1A2 RHOBTB1 SLC25A3 HACD2 TRIM45 ETV6 IRAK4 HSPA12A MSTN NRP1 ISYNA1 ACTC1 TLL1 PELI2 R3HDM4 SOCS2 GNB4 SOCS7 ZDBF2 JAM2 THBS3 RELB BRI3BP PLXNB1 ZNF717 SPRED3 CNNM2 LONP1 PTPRN CLIC6 GGACT MT1F BIVM NAGLU DNAAF9 UGP2 STX11 TAGLN DDA1 ZNF202 CYSTM1 ILK PTGIR DCTN2 FCRLA LAMB1 F2RL2 SYDE2 GPAM ZNF610 STK4 ANAPC15 EFS ZNF829 CHRNA10 CCDC88A ERO1B CDH11 MGA DUSP6 OLFML2B SHROOM2 NIN COP1 GPLD1 IFNAR1 NPR3 JARID2 FAM167A ME3 LIX1L ZFP30 THAP2 REPS2 BTBD8 DAPK1 RHOC ADAMTS9 CLCN2 HES1 POLR2E SUSD2 NHP2 S100A3 PGM1 LIF CACHD1 POFUT2 KLHL38 LAMC2 MAPKAPK2 OSBPL6 PHETA2 ZNF318 TOX ALKBH2 CNTN3 ZGLP1 MELTF MANBA CTSO ZNF471 MYL6 NACC2 HSPA4L DAPK3 INPP5A FBXW8 RTTN PHPT1 IGSF23 NXN IGFBP5 DBN1 AMPH INHBE MOB3B ALG3 PLP2 MAP1LC3C AHRR NR4A1 GON4L MATR3 SMIM7 HSPA2 EIF5A FSCN1 HPX WDPCP IVNS1ABP TBC1D17 SOX9 SECTM1 PLPP1 PUF60 RNF41 PPME1 FLOT2 VDR NPAS4 MACROD1 SMIM12 MYO1C EPHB2 CYP20A1 PSMB7 MMRN2 PHTF1 PAWR SNU13 FGF1 STARD10 PFN1 HFE PLAGL1 TNNT1 FMO3 GOLGB1 TGFB1 RPS6KB2 TRIM24 SLC35A2 DMTF1 ZFP62 GNB2 NCBP2 WNK1 PTGER3 WFDC1 ZNF354C RBM15B ARHGAP23 PCK2 CXCL3 ZNF891 ZNF626 ALDH4A1 BDKRB2 ATG12 TMED3 ZNF449 CARD8 ENOX1 EHD1 BAZ1B TDP2 DUSP1 NDUFS5 IDH2 FCHO1 CDRT4 SMYD5 SLC25A27 ZSWIM4 CAMK2D NOM1 SLC9A1 ARSJ SRF ZNF577 CCDC142 STAT5A PARD6B PDE7A MYOZ1 SYNDIG1 C1orf198 AHI1 ZNF219 ZBED2 BCAS4 FPGS ACTN4 GXYLT2 RAB35 RBM5 CCDC71L NID2 FZD2 TRPC6 TBC1D19 MRTFA PDIA5 ZNF184 TMT1B CLEC2D ZNF813 FAM89A TERF1 CHST2 NRCAM JMJD7 COL13A1 MLF2 PVR GBE1 ZNF439 MINPP1 RHOG NBPF12 SLC15A3 CCDC93 ZNF417 ZNF432 LANCL2 DENND2B SUN2 ATP10A SLC15A4 AAK1 ICAM1 BAMBI C19orf44 MPLKIP FERMT2 RPS23 PLSCR4 FLNB UHRF2 PCDH10 KIF27 ID1 CSMD2 MYC DRAM1 AVEN LRRC32 ZNF628 MTSS2 MRPS7 RUSC2 PKIG HECTD4 BDNF DUSP4 POLN ZCCHC2 PLS3 ZNF570 DCLRE1C GLIS3 KLHDC2 PCNX2 SIGIRR ZMYM1 GNAI2 ITIH3 ZNF385B GTPBP1 ZNF573 SH3GL1 ANTXR2 TAF1 NAPEPLD TAGLN2 SARS1 KRTAP2-3 ETNK2 ZNF44 ECI1 SLC2A6 LPAR2 NR1H2 CEP57L1 ZNF347 UBAP1L MARS1 PXDC1 RNPEPL1 NFKBIA SLC20A2 GPAT3 GOLM1 ARHGAP1 NAA60 MAST4 CYB561 RPAP2 TIMP1 TMEM14C PXMP4 MYCBP2 JAG1 SNED1 LOC122539214 WNT2 NENF ADAMTS14 HES4 TRMT13 LMOD1 ITGBL1 DPYD ARL4D S100A2 CSKMT CEP295 RASIP1 ETV1 PACSIN3 MRPL44 MMP28 CACNG4 STXBP1 SLC17A9 PCDHGC3 KLHL33 BTBD3 ATP8B2 CA9 PREX2 RELCH PLEKHO1 BLVRB CAPZB ELMOD3 EPS8L2 MGAM FANCL EIPR1 FEM1B DBNL TUBB2A A4GALT ZNF607 SGPL1 NDUFA1 PGR STXBP2 ZNF875 ALDH5A1 ZDHHC11 RASSF2 CARM1 UTRN TTC23 EFR3B RFLNB ACOT9 FAN1 CSDC2 PFDN1 TCF25 PLEKHG2 GNA14 PKP4 CPNE8 MRPL54 GRK5 SLC9A9 UPK2 LHFPL6 TIMM23 IFRD1 RBX1 TMEM200A TSC1 PDHA1 MFAP3L THRAP3 SELENON CEP78 FGFRL1 ADM NOTCH3 TSPYL4 ACACB CEP104 OLR1 FGF14 PLTP ZDHHC4 MAPK3 UBXN2A ITGA2 FHL3 BEND6 MIF4GD PIWIL4 RIF1 NSMCE3 RPL36 AADAT CSNK1A1

Column: mmc2.xlsx-Sheet_1_24-h_exposure_to_A0-symbol
Genes (1778): AAK1 ARHGAP1 TLL1 KLHL33 IGFBP6 SLC25A27 PRELID2 NSD1 PTPRQ RAD23B MARCHF5 DUSP4 ZNF471 NCKAP5 UQCRC1 PTGIR VTN LPCAT2 HECW2 HSPA2 SCO2 SELENOM ECSIT GSTA1 LCMT1 PODN ZNF440 LIMS2 MRPL11 OTUB1 NOTCH3 LRRC57 AADAT DAZAP1 DEDD COL13A1 MFSD8 ARID5A ATP8A2 HADHA DBN1 SYNGR3 BLVRA CPNE8 RGS5 RDH10 GNAS SLC24A3 SHQ1 ABAT ROR2 C1orf198 LONRF2 ZNF221 ELN ZNF793 NUAK2 PDLIM4 ADH1C SLC33A1 PJA1 CAB39 KRABD5 GMCL1 DEPP1 ZBTB22 TYW5 LIAS PHAX SEC61B MTCH1 CRABP2 PLAU EHBP1L1 ZNF713 DPYSL3 ANKRD33B PLCD3 CYGB CC2D2A PEAR1 MAST4 MPPE1 PDIA5 RPL23A GXYLT2 C12orf75 OBSL1 CFL1 SNTA1 TAGLN2 LATS2 CREB3L1 PRSS23 KIAA1549L ZBTB42 SREK1 SLC25A30 ACTN4 PHF20 DDX1 LRP5 HOGA1 UCP2 RPS5 ZNF75D HRH1 RGS7BP MIF4GD UGGT2 CYB561 STX11 PFN1 ULBP2 SVIL MYLK RPS6KA5 PEX10 ATP2A2 SCAMP4 PCBP4 NECAP2 CEP19 KCNS2 RPH3AL FAM78A LDB3 CNTRL ZNF573 VASP TPST1 SIGIRR EMC6 PDLIM3 MTF2 RNPEPL1 IP6K1 BIVM ATM SMIM12 RPS3 TMSB4X AMOTL2 ENAH PCDH10 NAP1L5 HOOK3 ATP5MC3 CDK7 TBX19 CDC42BPA ITGB1BP2 TMEM242 HDAC5 EBF4 ACOT2 PSMA7 KIAA0040 MICOS13 SERGEF MSANTD2 SPOCD1 GLCE ZNF184 NPTN FASTKD1 NREP PCDHGC5 PTGER1 IGF2 TCEANC2 SARM1 TERF1 EXTL2 FBXL16 PPP1R3D ZNF566 TRAP1 HUNK TNC TGFB1 GJD3 ZNF202 RPS16 ETNK2 CDC42EP4 NRCAM PARK7 L3MBTL4 ACSL5 SIAH2 TSPYL4 GOLIM4 MGA BMERB1 S100A5 LGALSL CSRP1 IRF6 AEBP1 SLC15A4 ARL4D PSG1 DRC9 MLF2 RAB32 PTPRB RPL8 TENM4 WFDC1 ZNF621 ZNF493 FST TNFAIP1 IFITM2 NUAK1 RRAS THBS1 PHTF1 SUMO3 CDH11 PARD6A NQO1 VPS72 TRIP6 ENO1 INPP5A GJA5 RNF41 MAGED4 VCPKMT MOK ZNF721 CAPRIN2 USP49 CLDN15 FAM53C MAMLD1 ZDHHC7 ZDHHC11 SPRY2 AKAP9 LAMB1 SMIM29 ACACB RASL12 ESCO1 PAPPA2 TUFT1 GABPB2 AHCYL2 YIPF2 PTOV1 RIMS3 CCND1 B3GALNT1 CDC42EP1 AKR1C1 TPM2 PSMA6 UBXN1 BCAM NDUFS2 ZNF829 CEMIP ANKAR FADS2 PCGF2 OLFML2B ERN1 RAF1 VGLL3 CSGALNACT2 C6orf163 ZNF813 ZNF615 TMEM217 ZNF628 MECR SRA1 LIF ZSCAN23 PDHB BBS5 GCNT4 ZNF100 NXPH3 OSBPL6 DRC4 POLN APCDD1L SF3A2 TINAGL1 FAM89A CHCHD10 FBLIM1 VANGL2 PDAP1 EIF4EBP1 CFAP96 SLC25A1 SANBR C5AR1 ALDH5A1 SECTM1 BCOR GNB4 EHD2 PRDM11 EPHA4 CXCL1 RTTN TENT5B FADS3 EXTL1 TAF1A ANKRD13A FBXO48 TRPV1 ZNF506 HES1 LHFPL6 RASGRP1 TPD52L1 IMPDH1 TGM1 GBP1 RIMS4 BMP2 UPF2 DUSP6 GON4L DMAC2 IRAK4 PHETA2 PTPRH CTXN1 NDUFAF3 SOX9 SENP3 ADAMTS1 UBE2E2 TRIM45 SNU13 DDX55 GNA14 TIMM23 NR4A3 LDLR BDNF ACSS1 B4GALT2 ACTA2 ZNF30 TDP2 DMPK SEC31B HIKESHI TFDP2 LRRC20 DUSP8 AP2M1 CCNDBP1 CD151 ENPP4 CSRP2 ZNF439 CLEC3B CLK4 HSD17B7 ARHGEF2 RHOA XRCC2 GPLD1 ERAP2 THNSL1 CMTM8 MAGED2 ZNF852 TAS2R5 ZNF891 CDK5RAP2 SRGAP1 ABCC2 CADM1 SMAD9 RNF144B PPP1R14B MYADM IDH3B C19orf18 ZNF432 RARA DOP1B CHST11 QRICH2 TMEM183A GAB2 ZNF117 SMG1 CARS2 RPL27A LPAR2 ADCY6 INTS6 ZNF578 BCL3 LYRM2 WDR13 THAP2 RHOC RAB35 ZFP30 SYDE2 TCF25 TCF7L1 PTHLH SPRED3 GGT5 CARM1 CDRT4 ZNF718 ZNF808 ETV6 PPIA PTGIS PALLD TMEM192 ANXA3 EIF3F NDUFA1 NKTR HPX TCP11L2 LACC1 FAM227A B4GALT6 NDUFS5 CDADC1 JAK2 PGR MBOAT1 CNST SPINT2 PANX1 CIMAP1B PRKCA IGSF23 KBTBD4 GOLM2 DBNL CTSL FLNA CNN2 COPS6 ACOT1 KIAA1755 CRYGS CTDSP2 HSPA5 MACROD1 DAD1 GTPBP1 BLOC1S5 RPL18A BRI3BP PRICKLE2 PPFIBP2 TRIB2 RPS7 ID1 FBXO46 ARPC5 TBC1D22B MBD4 FERMT2 TPGS2 PSMB1 ZNF354C FLT1 ZBED8 RPS6KB2 DDHD1 LRP2 RTL5 C5orf46 PDLIM7 RPLP2 ECI1 PTGES2 TPR PYROXD2 GLUL EIF3G JMJD6 COP1 SLC25A13 ZNF154 ZNF385B SLC2A6 SEMA6B MGP ARHGEF28 NPR3 LIX1L ZNF577 FSTL3 MARCHF9 MGARP DIPK1A BRD2 PTGES3L ATP2B4 FBXW8 PCDHB15 CKB SLCO4A1 YIF1B OSR2 EEF1A1 PVR ZNF483 TXNL4A ATP6V1B2 TMEM9 EIF4G3 PSD2 ARHGAP28 ZNF675 ZNF135 ZGLP1 ATP5F1B FILIP1L VCAM1 TYMP CHD8 CACNA1G VDAC2 SLC25A45 EHD1 MSRB1 TRPC4AP POU2F2 ANXA2 CYSTM1 ECHDC3 STAT3 URB1 FGFR2 PLPP1 GOLPH3 DPY19L4 HSF1 ATP8B2 PSMA5 PCIF1 MFAP3L CHCHD6 MMP2 KMT2A UBL7 ZNF780B TMEM97 ACTG2 ATF5 TUBA1A ARMH4 FCRLA DDI2 CDS2 SERAC1 ZNF81 ZNF730 ARSI AP3M2 EPGN HSPB1 ZC3H8 EXT1 MUS81 CCN2 ADAMTS14 HAPLN3 EFR3B GLIS3 BTBD8 SNTB2 CASZ1 ERO1B PCYOX1 GMPPA AVEN FOSL1 CCDC107 APOL2 ITIH3 MANBA SH3GL1 SNRPA FTL SLC35G2 GPS1 ARFIP2 PRMT1 TP53INP2 SORT1 FIBP NIN CLMP LRRC32 LRRC42 TSPAN2 ZNF219 SLC8A1 FAM167A RFFL HES4 ARID4B SPAG9 RNF185 INTS2 MRTFA SHANK2 SATB2 PDGFRB HIVEP2 SOD1 FEM1B TGFB1I1 PSMB6 CSRNP1 C1QTNF1 ZNF382 CAMK2D FAM43A UBAP1L ZNF540 ZNF518A SRF SLC23A2 HACD2 CEP78 TMEM205 CDC42BPG NEK7 TBX3 STXBP2 COPE EPS8L1 ZNF429 ZNF426 GNG5 PPM1K TTLL3 LRIG3 MYL6 ZNF414 ADAM19 DBT ZNF626 MBP B4GALT1 EEF1B2 CA12 CISD1 CCDC81 FOXK1 CCDC88A ACVR1 LRRC58 TRRAP SNX9 KANSL1L ANAPC15 RNF216 KDELR1 AMZ1 DACT1 CNN3 SLC35B1 ZNF347 FHL1 TSEN2 SDHC GXYLT1 WDR18 FMO1 TGOLN2 ZNF441 LRRC41 ZNF611 LONP1 ITGA6 PLP2 EIF5AL1 ERMP1 PANK1 TCIM CYP26B1 KIF21A GPRIN2 CAPSL POLR2E SSR2 COPG1 ITGA2 GOLGB1 KLHDC3 PYCR1 NPTX1 TRAF4 UTRN CASKIN2 SLC28A3 SNAPC3 NBPF12 POU5F2 PTPN13 UQCRFS1 NPW ZNF417 ZNF510 RPGRIP1L PLEKHG4B RCBTB1 PSME1 IFNAR1 PHPT1 WBP2 COX4I1 CCDC142 LRP8 KANTR PABPC1L MAPK3 THRAP3 ACIN1 ANKRD29 EFHD1 TAS2R4 TIMM17B BOK EPS8L2 PCSK4 PDLIM2 PODXL VPS28 UGP2 SLC25A3 EGLN3 DCLK2 F2RL2 COLQ BCKDK MOCS1 SHROOM3 SLC7A1 NFKBIZ NRXN3 EIF4B SETD4 WFS1 VAMP5 MMRN2 ALDH1B1 GHITM ZNF587 RHOG ZFPL1 TRPC6 GNRH1 CNN1 WNT2B FHL3 DAPK3 COX5B ETV5 DPYSL4 RPS21 CPLANE1 PUF60 DCTN2 GIPC1 AGO3 AAR2 ECM1 KIAA1549 ZMYM1 LMOD1 PIWIL4 KLHDC2 EIF3I TRIM24 PAPSS2 ZNF704 NFYA DDA1 LASP1 RPL36 ZYX GPATCH11 PCK2 CLK1 SDC2 SMYD5 BCL2L13 ADAMTSL4 NOPCHAP1 DES CHST2 WDFY2 RSKR CCDC93 SHISAL1 ACTR2 DHCR24 CCDC69 ZNF83 ZNF717 MRPL54 CIBAR1 VEPH1 PPME1 WDR31 MYOCD GRIK1 IFI27 GATAD1 GOLGA4 CHURC1 NXF1 KLHL27 MGAM NDUFB11 ISYNA1 CTSO LUZP2 INMT TAF1 SPRY4 CSPG4 TBC1D8 ANXA11 SHROOM2 DNAJC24 PPP1R12B CDK18 ARHGAP23 MAGED1 EED RPL5 SUN2 SSH3 ASXL1 KCTD20 R3HCC1L RFLNB TIMP1 S100A3 KRT80 AFDN VAV3 DCAF11 GPR176 PLSCR4 OSBPL2 JHY SEH1L GIPC3 PCNX2 PFDN1 GBP2 PTP4A3 ACTN1 KRTAP1-5 AHI1 TACO1 GCAT PDLIM1 VPS37C ANPEP SPSB1 EGF RFNG SEMA3F DLX2 C1QBP STIM2 ALDH18A1 TMEM200A RAB33A PKP4 UXS1 DNAAF9 ERBB3 NBPF10 ICAM1 RIF1 ZNF91 LSG1 SYNJ1 PSMF1 ANKRD36 CAP1 ADGRG1 RPS14 CPXM2 MSTN LINS1 ATP5F1A ADAMTS7 PACSIN3 PEPD DCTD RASIP1 PSG11 RPAP2 A4GALT TOX INHBE PDLIM5 SCD PSMB7 CXCL8 RSPH3 THBS3 ALDH9A1 FZD2 ADAT1 SHISA2 HELB HSPH1 SLC20A2 NRP2 GCC2 BDP1 TMEM14C CLCN2 CEP170 SDCCAG8 TNIP1 RBM3 C1orf226 ZBTB25 CFAP44 POLG2 COMTD1 POGLUT2 KRT7 CDKN2B PCCB RAB42 TOGARAM1 ARSJ BCAS4 PAG1 SLC15A3 NDUFB10 GGACT DHFR2 CDK5RAP3 YBX3 PMM2 FUOM TSPO RPL37A ITGBL1 NXN ZSCAN20 STOX2 CLIC6 SLC1A4 HOMEZ TNRC6C TES FLOT1 ARNT2 PGBD4 STC1 SYNGR2 DBNDD2 PLEKHG2 ADAMTS5 INPP5J STN1 ZSCAN16 PLAGL1 EDF1 MRPL28 LMCD1 ETHE1 SPTLC3 SERPINI1 MXRA5 ANK1 TBC1D25 FAN1 IDH3G DLX1 CACHD1 PAWR WNT2 CLEC2D DNAH1 UPK2 ZMIZ1 CSDC2 LANCL2 CAPZB IRF2BP2 JPH2 TSPYL2 RBM15B PGM5 KIAA0586 JAM2 PSMB5 ZNF875 ACTG1 TAS2R1 MT1F TIPARP SELENON FBXO7 ARHGEF17 LTO1 CSKMT PEMT SLC22A4 CFAP69 SLC35H1 SNRPD2 LYRM7 PCDHB13 ANKRD26 MAP4K4 MTMR14 PLA2G4A BHMT2 RPL24 S100A2 ZNF397 TOP1 MCAM NLRP1 PCDH1 MAPKAPK2 ARRDC3 CPNE1 CAPNS1 TP53I11 CEP350 PCDHB14 CUX1 ARHGAP44 SLC9A9 GPR137C MTSS2 PAPLN UGDH PLEKHH3 CPT1A SAMD4A CD9 EIPR1 DAP BSN PXMP4 GRIN2D POLDIP2 ZFC3H1 GVQW3 TIGAR CXCL6 OR2AG2 PHYH OPLAH SYCP2 PAXBP1 SH2B3 ABCG2 USF1 JAG1 PJVK STEAP2 EPPK1 LMLN KCTD15 BDKRB2 BAZ1B JMJD7 ABCC3 NIPAL4 ZNF461 ARF3 PRICKLE1 UQCRH SNX12 UHRF2 CYP1A1 IFI27L2 SIDT2 ZBTB40 ITPRID2 C19orf44 ABHD18 TMED3 IFT54 ZNF846 ADGRD1 BEND6 PDHA1 SOX4 EIF4H HIP1 BAMBI PPP1R14A MYOZ1 ZNF449 TARBP1 PHLDA1 SCCPDH WDR91 SLC39A14 PLEKHO1 ILK CCT6B GNB2 PRPS1 RPS23 SLC29A2 BPTF KRT9 HIPK2 MMS22L KCNMB3 SOBP TP53 PGM1 SLC7A11 CNNM2 KLHL38 TXLNA FLNC ASPH TBC1D17 TUBB2B NGF MEF2B MPLKIP EFS YIF1A PTGER3 RELB RILPL2 BCL9L PIP5K1A MYC TEAD2 SND1 ALDH1A2 CARS1 JARID2 MROH9 BTF3 TRIM67 DCBLD1 GRK5 GOLM1 ZNF75A HFE C6orf132 SLC16A6 ALDH3A2 LAMC2 ZBED2 NFAT5 DAPK1 SLC16A9 EPHB2 SLC35A3 MATR3 CDC50B MYH11 SMIM7 MSC KLHDC7B NHP2 DMTF1 NRP1 MAFF ETV1 MAB21L1 VDR SOCS2 SLC25A29 XBP1 ZNF430 PTPRN VARS1 TTLL4 CACNG4 MRPL44 ATP10A RUNX2 EIF3D CEP295 CYC1 DDB1 DPF3 ARRDC4 KHDC4 NBPF14 GBP4 HRCT1 PANX2 BOD1L1 RESF1 TTC23 DZIP1 FLOT2 GIN1 CDK2AP1 CHMP6 COX8A ZFP14 RNF24 ENTPD1 DLST WDR74 LRRC59 MKRN2 DNASE1 NME4 TRIM52 CNBP ZBTB18 NOS1AP SLC9A1 GRIN2A MAP3K8 PRDX2 HSPA4L CYSRT1 CEP126 SLC7A6 MARCKS CYP20A1 GNAI2 S100A16 LAMA3 CDC14A TTC21B CYP4V2 TAGLN ZNF318 SFI1 BTBD3 ZNF141 TBCCD1 CEP104 IGFBP5 OSGIN1 ZNF514 CEP290 RACK1 NPIPB11 NID2 EPHA5 NACC2 SOCS7 RAB11FIP1 LSM1 ENOX1 KCTD12 PGAM1 COLEC12 ATP6V0D1 CRYAB ZNF568 MAP3K7CL AHCY OXR1 STRADA PRR16 SLC25A4 NDUFS8 CDK16 PSD3 TNS1 RPL18 KCND3 PIK3CD UBXN6 PKIG SYNPO2 STK4 PHIP GDF11 DMXL2 TGFB2 ARHGEF35 OLR1 TNNT1 ROCK1 SYNDIG1 PCDHGC3 IL32 RASSF3 TMEM131 DIRAS1 DAB2IP TFAP2B CYP1B1 PPP1R15B PCYOX1L KRABD2 GPR137B ZNF43 MYB TMTC2 NELFE GALNT6 PPP4C SNED1 RCBTB2 ARID5B KLHL2 XPNPEP1 CCDC8 NDUFC1 ZNF763 KIF27 ZNF69 RGS7 PDE7A PLPPR2 SLF2 CRY1 SLC1A2 HERC6 MLH3 ARHGAP17 CALCRL ACOT9 RBM5 CCR7 GCLM DCLRE1C SLC25A5 GPRC5A NAV2 SPON2 PPP2R1A IPO5 DAAM2 CASP8AP2 POFUT2 TMEM170A TCIRG1 FANCL RASSF2 SLC44A1 NSMCE3 DENND2B LRRCC1 NAPA FBXO32 SCAMP2 STC2 STXBP1 KL TRMT13 ASH1L MAGEH1 FAM167B TMT1B ASS1 AKT2 MYH9 MAP2K1 UXT SKIC8 PPARGC1B ZFP37 COPZ1 NBPF20 BICD1 ZFP62 SORBS3 HAX1 RASA1 RBM26 RHOBTB3 RNF5 GPAT3 BRD4 NAGLU RELCH STXBP4 IFRD1 FCHO1 CARD8 STAP2 KCTD10 KRT81 EMD ASL DGAT1 POLR3H TLR6 KRT18 SLC44A2 FBXW10B RGS4 ESYT1 SIK1 AFAP1L2 MAML3 SPICE1 BSG FAM117B NHSL3 ESM1 CREG1 NMNAT2 ZNF44 SRC RLIG1 SEC13 MYO1C MSRB3 MYCBP2 KRTAP2-3 HSPA12A JADE1 TRMO PTPN14 DSE ANKRD36C CTIF STRIP2 FOXO1 DPY19L2 PSG2 DRAXIN NOCT ZHX2 SNX11 TRAPPC1 PLS3 NT5DC3 MIF MACF1 ANKRD6 CEP57L1 AFAP1L1 GYPC TENM2 FNDC1 COA3 CROT GABARAP FAHD2A ATP1A1 PRKD1 ZNF708 IFI44 STARD10 FLVCR1 KRT14 CCN5 STAT5B NAPEPLD GNG11 XRCC6 CCR10 C3orf62 STX10 PACS1 JUND EEF2 EFNA1 FRAS1 PRDM15 ZNF585A ENPEP TMEM154 CLTB CENPE STEAP1 NF2 AMFR DUSP1 SAMM50 HECTD4 NFS1 TUBB6 KRT17 ZNF138 PCBD2 TGFBR2 CAVIN1 FLNB GBE1 NFKBIA GARIN1A ZNF234 PIEZO2 LTAP1 GAS1 MMD RUNX3 ZNF211 XPNPEP3 ELMOD3 PKP2 FOSL2 KCNK15 RPL3 MAP1LC3C TRMT1L PCF11 SNX29 ANKS6 RSPO1 TAS2R3 SLC35F5 EREG CBR3 VCL COPA SLC20A1 FPGS CLCNKB PRPSAP1 ZNF559 PELI2 WNK1 DST IL1R1 AHRR EDARADD PLXNB1 NPAS4 PLTP ADM SYNJ2 CEP120 B4GALNT1 SLC17A9 SNX17 RNF121 TRAF7 GFUS CCDC82 LAYN THSD7B SH3KBP1 GOLGA8B MAMDC2 CNTN3 PXDC1 DPYD MTHFD1L INSYN2B MMP28 IVNS1ABP CD7 ANXA5 BLMH ANGPTL2 FGF14 ERCC6 DFFA GFRA1 RRAD NSMF C8orf34 ALDH4A1 FGFRL1 SEC61G SREBF1 FBLN1 AMPH SLC38A5 HDGF MOB3B RGL1 ALG3 TSC1 FGF1 ME3 TOMM20 CORO1C SLC35A2 ATP5MC2 GPAM SGPL1 HACD1 CEP83 C17orf75 MRPS7 NOTCH2 NR4A1 TMEM47 R3HDM4 ZFAND5 REPS2 MINPP1 DGUOK BAG6 EEF1AKMT4 ZDBF2 MSN ARSL RASGRP2 PYGM MED8 ZNF841 MYL9 PDCL3 ADPRHL1 SSH1 SLK NOM1 FSCN1 HMGA2 TBC1D19 TAPBP SH3RF2 JUN EIF2AK2 NEDD9 CCDC71L AQP1 ERCC2 ZNF431 IRAG1 DHX29 ZSWIM4 TRIB1 NENF IFFO2 ADAMTS9 PARD6B LONP2 ZNF383 ACTC1 VSIR S100A6 SHKBP1 DAG1 CHRNA10 SLC37A2 RRAGA BLVRB TSPAN18 IMPDH2 ZNF570 LRIG2 IDH2 ANXA6 ENTPD4 INHBA EFEMP2 CDKN1C ATG12 TPM4 FMO3 IQCE ANTXR2 ALKBH7 TNFRSF21 RER1 WDR1 ACTB RAB3D RUSC2 NCBP2 WDPCP ZDHHC4 RASSF7 LRRC8E STING1 TGIF2 BAIAP2L1 MSRA PDE5A HNRNPL MOCS3 PTPA RNF208 RTN2 PIK3R3 CSMD2 DRP2 EDEM3 TMEM223 ARMC6 FAM161A TMEM132B ZNF610 MYL12A RBM12B ANGPT1 ICA1L EFCAB11 NR1D1 SLC25A37 PPP1R13L SLC18B1 STAT5A CYP46A1 PRNP ALKBH2 GPR162 TRIM38 PREX2 MELTF RHOBTB1 EIF5A PHF13 SUSD2 UACA SELPLG S100A4 NAA60 ZNF589 RASGRP3 ARL2 CSNK1A1 PARP12 RELL2 KRT86 PAFAH2 CACNB3 TPM1 XYLB ADGRE2 ATN1 STX5 SERPINE2 ANGPTL4 UBXN2A MRPS17 TEAD3 BUD23 FNIP2 LDHD SETDB2 RBX1 PIM1 DNMBP RNF122 GPATCH2L LBH AARS1 NTM SHC4 CA9 DRAM1 NFKBID CXCL3 ITGA5 NR1H2 BLOC1S3 CRIM1 TICAM1 TOMM22 CYFIP1 C9orf72 DHRS3 ZNF607 TUBB2A NIPBL ZCCHC2 CWF19L2
